Paper: PMC8096424
Source: Rummagene, which extracts columns of genes from supplementary tables. Genes are given as human symbols even where the study used another organism, and not in the table's order.

Column: dddt-15-1779.nxml--Common_Name
Caption: targets of HLJDD, 101 therapeutic candidates for AS were dug out using Venny 2.1.0 (**Table 1**)  Common Targets Between HLJDD and ASMPOPIK3R1ADORA2ADAPK1SRCPTK2MMP13MMP3CA3ALOX15ABCC1MMP9PIK3CGMMP2PKN1CSNK2A1ALOX12METCAMK2BALKAKT1CYP1B1AXLABCG2APEX1AKR1C4AKR1A1CDK6CDK2ARG1TYRAHRST6GAL1SLC22A12PARP1TTRMMP12CD38AKR1B10MMP1MAOBCCR2FOXO1CAPN1RAM11CYP2C9CYP3A4DHFRMC4RALOX5APPDE4BICAM1SOAT1NFE2L2JAK1FLT4EPHX2LYNCFDCSF1RIRAK4P2RX7CD31IDH1CACNA1CTEKHDAC3HDAC6HDAC2HDAC5HSP90AB1BCHEADRA2CADRA2BCHRM1CYP2D6HDAC7HDAC4HDAC9HTR3AGLP1RCDC42PIN1KDM4CCHRM3LGALS3LGALS9TYMSUTS2RHSP90AA1EPHX1SLC1A1PTK2BNPY5RS1PR2LPAR2S1PR3S1PR1PDGFRAICMTMGLL
Genes (100): ABCC1 ABCG2 ADORA2A ADRA2B ADRA2C AHR AKR1A1 AKR1B10 AKR1C4 AKT1 ALK ALOX12 ALOX15 ALOX5AP APEX1 ARG1 AXL BCHE CA3 CACNA1C CAMK2B CAPN1 CCR2 CD38 CDC42 CDK2 CDK6 CFD CHRM1 CHRM3 CSF1R CSNK2A1 CYP1B1 CYP2C9 CYP2D6 CYP3A4 DAPK1 DHFR EPHX1 EPHX2 FLT4 FOXO1 GLP1R HDAC2 HDAC3 HDAC4 HDAC5 HDAC6 HDAC7 HDAC9 HSP90AA1 HSP90AB1 HTR3A ICAM1 ICMT IDH1 IRAK4 JAK1 KDM4C LGALS3 LGALS9 LPAR2 LYN MAOB MC4R MET MGLL MMP1 MMP12 MMP13 MMP2 MMP3 MMP9 MPO NFE2L2 NPY5R P2RX7 PARP1 PDE4B PDGFRA PECAM1 PIK3CG PIK3R1 PIN1 PKN1 PTK2 PTK2B S1PR1 S1PR2 S1PR3 SLC1A1 SLC22A12 SOAT1 SRC ST6GAL1 TEK TTR TYMS TYR UTS2R
